Paper: PMC3836740
Source: Rummagene, which extracts columns of genes from supplementary tables. Genes are given as human symbols even where the study used another organism, and not in the table's order.

Column: ppat.1003772.s009.xlsx-Sheet1-Unnamed_2; ppat.1003772.s010.xlsx-Sheet1-Unnamed_2
Caption: **Table S1**  K5 target proteins. List of all proteins quantified that were downregulated >3 fold in K5-KBM7 cells compared with WT KBM7 cells. Proteins quantified by a single peptide were excluded. For a given protein, coloured squares are shown to indicate a Gene Ontology annotation of: M (membrane), PM (plasma membrane), CS (cell surface), XC (extracellular), N (nucleus) and ShG (short GO term). ‘Short GO’ refers to a subset of proteins annotated by GO as integral to the membrane, but with no subcellular assignment and a short 4- or 5-part GO cellular compartment term [39]. Of all 83 proteins identified by >1 peptide, 79 (95%) were annotated PM or CS or XC or ShG. Significance A was used to estimate p-values.(XLSX)  Click here for additional data file
Genes (82): PTPRS IFNGR1 KIT TNFRSF1B PTK7 TNFRSF8 SLCO2A1 RNF149 GNA11 CD300A FGFR1 EPHB4 CD86 CD244 ADAM15 HLA-B DCBLD2 BCAM SPINT1 MPZL2 SPN SMO HLA-C HLA-DRB3 SIGLEC6 MMP15 BMPR1A HLA-A CPNE9 JAG2 NOTCH2 NECTIN1 LAIR1 IL2RA SLAMF1 EPHB3 EPHA2 TRPV2 PLXNC1 LRFN1 NLGN4Y FAM171A2 PTPRA IL13RA1 ICAM1 SIRPA CD33 PECAM1 ACVR1 PLXNA1 TMEM51 SLITRK5 FCGR2A MPZL1 CD302 IGF1R ROBO1 EFNB2 CD99 ALCAM TNFRSF10A IL1RAP EFNB1 FAM171B EFNB3 NOTCH1 JAG1 TPBG SIGLEC12 INSR DAG1 PTPRM PTPRF PLXNB1 SCARF1 PLXND1 DSG2 IL9R PTPRK F11R SEMA4G L1CAM

Column: ppat.1003772.s011.xlsx-Sheet1-Target
Caption: Table S1, S2, **S3**  Summary of data on known K5 targets. (XLSX)  Click here for additional data file
Genes (12): ICAM1 BST2 HFE MICA HLA-B MICB HLA-A CLEC2B IFNGR1 HLA-C CD86 ALCAM
